Source: Rummagene, which extracts columns of genes from supplementary tables. Genes are given as human symbols even where the study used another organism, and not in the table's order.

Genes (5): IFNA4, IFNB1, IL6, NFKB2, TRIM25
Column: KBIE_12_1911557.nxml--id
Caption: the prognosis of GC were obtained. The coefficients of each gene are shown in **Table 2**  The coefficients of each geneIFNB1IFNA4IL6NFKB2TRIM25

Paper: PMC8291813
